Source: Rummagene, which extracts columns of genes from supplementary tables. Genes are given as human symbols even where the study used another organism, and not in the table's order.

Genes (8): NCSTN, ZBTB4, ATF6, SLAMF1, CLDN7, FCRL6, KDM6B, NOS1AP
Column: v1.xml-Table_2-Unnamed_11

Paper: PMC5902667
